Paper: PMC12230993
Gene lists read by software from the paper's tables and supplementary files (Rummagene). Names were converted to human gene symbols, whatever the organism studied; row order is not kept.

Column: main.nxml-Table_2-Gene_s
Genes (7): CFI, CLCN5, COL4A4, ELN, PAX2, SCN4A, UMOD

Column: mmc1.pdf-0-Gene_s
Genes (5): ABCC6, CHD7, COL4A4, COL4A5, HNF1B

Column: mmc1.pdf-1-ROBO2_IFIH1
Genes (6): AHI1, EYA1, IFIH1, LCAT, NPHS1, PKHD1
